Paper: PMC9853064 (part 6 of 11)
Source: Rummagene, which extracts columns of genes from supplementary tables. Genes are given as human symbols even where the study used another organism, and not in the table's order.

Column: DataSheet_2.xlsx-c21-gene
Caption: as determined by Seurat’s FindAllMarkers, across all clusters. Complete gene lists are given in **Supplementary File 2**  Click here for additional data file
Genes (1746): AAK1, AANAT, AARS1, AASDHPPT, ABCA1, ABCA3, ABCC5, ABCD1, ABCD4, ABCF1, ABCG1, ABHD11, ABHD12, ABHD16A, ABI3, ABL1, ABR, ABRACL, ACACB, ACADM, ACLY, ACO1, ACO2, ACOT9, ACOX1, ACP1, ACP2, ACP5, ACSF2, ACSS1, ACSS3, ACTR1A, ADA, ADAM10, ADAM9, ADCY7, ADGRE5, AFG3L2, AGO3, AGPAT5, AGPS, AGTRAP, AHCY, AK2, AK3, AKAP10, AKAP7, AKAP9, AKIRIN2, AKR1A1, AKR1B1, AKR7A2, ALDH16A1, ALDH1A1, ALDH3A2, ALG6, ALG8, ALOX5, AMD1, AMDHD2, AMFR, ANAPC11, ANAPC13, ANAPC4, ANK3, ANKLE1, ANKLE2, ANKRD11, ANLN, ANO10, ANP32E, ANXA1, ANXA3, AOC1, AP1B1, AP1M1, AP2A2, AP2S1, AP3D1, APBB1IP, API5, APLP1, APLP2, APMAP, APOE, APP, APPL2, ARF4, ARFGAP2, ARFGEF2, ARGLU1, ARHGAP1, ARHGAP12, ARHGAP17, ARHGAP25, ARHGAP35, ARHGAP4, ARHGAP5, ARHGDIA, ARHGEF39, ARID5A, ARL1, ARL11, ARL5A, ARL6IP1, ARL6IP5, ARL8B, ARMC1, ARMCX3, ARPC1A, ARPIN, ARPP19, ARRDC3, ARSB, ASAH1, ASAP2, ASB9, ASF1B, ASL, ASPM, ASPSCR1, ATAD2, ATAD5, ATF5, ATG13, ATG14, ATG3, ATG4C, ATOSA, ATOX1, ATP10D, ATP13A2, ATP13A3, ATP1A1, ATP1B3, ATP2A2, ATP2A3, ATP2C1, ATP5F1A, ATP5F1B, ATP5F1E, ATP5IF1, ATP5ME, ATP5MK, ATP5PB, ATP6AP1, ATP6AP2, ATP6V0A1, ATP6V0B, ATP6V0D1, ATP6V0D2, ATP6V1A, ATP6V1G1, ATP7A, ATPAF2, ATRAID, ATXN2, ATXN2L, AUP1, AURKA, AURKB, AXL, AZI2, B3GNT3, BACH1, BAG1, BAG2, BAG6, BAK1, BANK1, BARD1, BAX, BAZ1B, BCAM, BCAP31, BCL2L12, BCL3, BCL7C, BCO2, BDH2, BFAR, BID, BIRC5, BLM, BLOC1S4, BLTP2, BLVRA, BLVRB, BMP2K, BMPR2, BOD1L1, BOLA3, BORA, BPNT2, BRAP, BRCA1, BRCA2, BRD7, BRD8, BRD9, BRI3, BRMS1, BSG, BTBD7, BTBD8, BUB1, BUB1B, BUB3, BUD23, C1GALT1, C1GALT1C1, C1QA, C1QB, C1QC, C2CD2L, C3AR1, C4A, C5AR1, CA2, CACYBP, CADM1, CALHM6, CALM1, CALR, CALU, CANX, CAPN15, CARD11, CASP8, CASP8AP2, CAT, CBX1, CBX5, CCAR1, CCAR2, CCDC117, CCDC126, CCDC127, CCDC167, CCDC174, CCDC18, CCDC186, CCDC22, CCDC32, CCDC34, CCDC47, CCDC61, CCDC82, CCDC93, CCL3, CCL8, CCM2, CCNA2, CCNB1, CCNB2, CCND1, CCNE2, CCNL2, CCR1, CCT2, CCT8, CD14, CD19, CD2, CD22, CD2AP, CD300H, CD300LG, CD302, CD38, CD53, CD63, CD68, CD72, CD82, CD84, CD86, CD9, CDC20, CDC25A, CDC25B, CDC27, CDC5L, CDC6, CDCA2, CDCA3, CDCA8, CDHR1, CDK1, CDK2, CDK4, CDK5RAP2, CDK5RAP3, CDK9, CDKN2C, CDKN3, CDV3, CEACAM1, CENPA, CENPC, CENPE, CENPF, CENPH, CENPI, CENPK, CENPL, CENPM, CENPN, CENPQ, CENPS, CENPT, CENPW, CENPX, CEP135, CEP152, CEP162, CEP192, CEP350, CEP55, CEP95, CEPT1, CERK, CERS2, CERS5, CETN3, CFI, CFP, CGAS, CHAF1A, CHCHD10, CHD4, CHEK1, CHEK2, CHORDC1, CHST2, CIC, CIP2A, CIRBP, CIT, CITED4, CKAP2, CKAP2L, CKAP5, CKS2, CLCC1, CLCN7, CLDN1, CLEC4A, CLEC6A, CLIC2, CLN3, CLN5, CLN8, CLPTM1, CLPTM1L, CLSPN, CLTC, CLUH, CMC2, CMTM3, CMTM7, CNDP2, CNEP1R1, CNIH1, CNN3, CNOT7, CNPY2, CNPY3, CNTLN, COLGALT1, COMMD3, COMMD4, COMT, COPRS, COPS9, COPZ1, CORO7, COX10, COX5A, COX5B, COX6A1, COX8A, COXFA4, CPAP, CPPED1, CPSF3, CRAT, CREG1, CRYBG3, CRYL1, CSE1L, CSF1R, CSK, CSPP1, CSTB, CTNNB1, CTNNBL1, CTNS, CTSA, CTSB, CTSC, CTSD, CTSF, CTSH, CTSS, CTSZ, CTTNBP2, CTXN3, CYB561A3, CYB5B, CYB5R1, CYBB, CYBC1, CYC1, CYFIP1, CYP20A1, CYP4V2, DAB2, DAD1, DAP, DBF4, DBNDD2, DCAF15, DCK, DCLRE1A, DCTN3, DCTN4, DCUN1D5, DDB1, DDIAS, DDIT3, DDOST, DDRGK1, DDX27, DDX31, DDX39A, DDX39B, DDX46, DDX55, DEFB4A, DEK, DENND1C, DENND3, DEPDC1, DERL1, DERL2, DHFR, DHRS3, DHRS4, DIAPH3, DIP2B, DIS3, DLAT, DLC1, DLD, DLGAP5, DLL1, DMXL1, DNAJA3, DNAJB11, DNAJC16, DNAJC21, DNAJC3, DNAJC5, DNAJC9, DNASE1L3, DNASE2, DNER, DNLZ, DNM1L, DNM2, DNMT1, DNPEP, DOCK11, DOCK7, DOK2, DONSON, DPM2, DPP3, DPP7, DPY19L1, DRAM1, DRAM2, DSN1, DST, DTL, DTNBP1, DTYMK, DUS4L, DUSP3, DUSP6, DUT, DYNC1H1, DYSF, E2F1, E2F3, E2F4, EBP, EBPL, ECH1, ECT2, EDEM1, EED, EEPD1, EFCAB14, EFTUD2, EHBP1L1, EHD1, EHF, EIF1AX, EIF2AK2, EIF2AK3, EIF2B2, EIF3A, EIF3B, EIF3CL, EIF3J, EIF4A1, EIF4G1, EIF4G3, EIF5, ELAVL1, ELOC, EMC10, EMG1, EML2, EML4, ENPP2, ENTPD8, EPB41L2, EPB41L3, EPB41L4A, EPHA2, EPN1, ERBIN, ERCC6L, ERI1, ERLEC1, ERP29, ERP44, ESCO1, ESCO2, ESPL1, ETAA1, ETF1, ETFDH, ETS2, ETV5, EVL, EXO1, EXO5, EXOC1, EXOSC8, EXT2, EYA3, EZH2, FABP3, FADS2, FADS6, FAM111B, FAM168B, FAM174A, FAM181B, FANCD2, FANCI, FAR1, FASN, FBXL20, FBXL6, FBXO5, FBXO8, FBXW11, FCGRT, FCHO2, FCRL1, FDX2, FEM1B, FEM1C, FEN1, FERMT3, FES, FGR, FHAD1, FHIP2A, FHOD1, FIBP, FKBP14, FKBP2, FLCN, FLVCR2, FMNL2, FMR1, FOLR2, FOXM1, FOXN3, FRMD4A, FTL, FUCA1, FUS, FYB1, G3BP2, G6PC3, GAA, GAB1, GALK2, GALNS, GALNT1, GALNT2, GAMT, GANAB, GAS2L1, GAS2L3, GAS6, GAS7, GCC2, GCNT1, GDE1, GEN1, GGCT, GGCX, GHDC, GINS1, GINS2, GLB1, GLE1, GLG1, GLMP, GLRX, GLUD1, GLUL, GM2A, GMNN, GNAQ, GNPDA1, GNPTAB, GNS, GOLGA3, GOLGA4, GOLM2, GON7, GOT1, GPAA1, GPATCH4, GPATCH8, GPN3, GPNMB, GPR155, GPR87, GPSM2, GPX4, GRAP, GRINA, GRK5, GRN, GRPEL2, GSTA4, GSTO1, GSTT1, GTF2H1, GTSE1, GUF1, GUSB, GYPC, GYS1, H1-2, H2AC11, H2AZ1, H2AZ2, H2BC15, HACD3, HACL2, HADH, HADHA, HADHB, HARS1, HAT1, HAUS3, HAUS4, HAUS6, HAUS8, HCCS, HCK, HDAC1, HDGF, HDLBP, HEBP1, HELLS, HES1, HEXA, HEXB, HEXIM1, HEYL, HGS, HIVEP3, HJURP, HLTF, HLX, HM13, HMG20B, HMGB1, HMGB2, HMGN5, HMGXB4, HMMR, HMOX1, HMOX2, HNRNPA2B1, HNRNPA3, HNRNPAB, HNRNPM, HNRNPUL1, HP1BP3, HPF1, HPS3, HPSE, HRAS, HSF2, HSF4, HSP90B1, HSPA4, HSPA5, HSPD1, HSPE1, HTRA1, HYAL2, IARS2, ICOS, IDE, IDH2, IDH3B, IFFO1, IFI30, IFI35, IFI44L, IFI6, IFNGR1, IFRD2, IGF1, IGF2R, IGFLR1, IL10, IL10RB, IL18, IL27RA, IL2RG, IL4I1, ILF3, IMMT, IMPA2, ING2, INPPL1, INTS1, INTS7, IPMK, IPO13, IPO5, IQGAP1, IQGAP2, IRF2BP2, IRF3, ISCU, ITCH, ITFG1, ITGA4, ITGA9, ITGAM, ITGAV, ITM2B, JAK1, JAML, JKAMP, KANK1, KAT2A, KAT7, KCNK2, KDELR2, KIAA0513, KIAA0586, KIF11, KIF15, KIF18A, KIF20A, KIF20B, KIF22, KIF23, KIF27, KIF2C, KIF4A, KIFC1, KIN, KIRREL2, KLF11, KLHL6, KMT5A, KNL1, KNSTRN, KNTC1, KPNA2, KPNB1, LAMP1, LAMP2, LAMTOR2, LAMTOR3, LAPTM4A, LAPTM5, LARP4, LARS1, LAT, LAT2, LBR, LDAF1, LDB1, LDLR, LEPROT, LEPROTL1, LETM1, LGALS3, LGALS3BP, LHFPL2, LIG1, LILRA4, LIN52, LIN54, LIPA, LMAN1, LMAN2, LMNB1, LMNB2, LMO4, LNPK, LPGAT1, LRP10, LRPPRC, LRRC25, LRRC47, LSM12, LSM4, LTBP1, LTBP2, LTBR, LUC7L3, LYNX1, M6PR, MACF1, MAEA, MAFG, MAGOHB, MALSU1, MAN1C1, MAN2B1, MANF, MAP2, MAP2K6, MAP3K3, MAP3K7, MAP7D1, MAPK1, MAPK14, MAPK6, MAPKAPK3, MARCHF1, MARCHF3, MARK2, MARVELD1, MASTL, MAT2A, MAT2B, MAVS, MBD3, MCF2L, MCM10, MCM2, MCM3, MCM4, MCM5, MCM6, MCM7, MCMBP, MDH1, ME2, MED14, MED22, MED24, MED25, MELK, MERTK, MESD, METTL26, MFAP3, MFSD11, MGA, MGAT1, MGAT2, MGAT5, MGME1, MGST2, MICAL1, MID1IP1, MILR1, MIS12, MIS18A, MIS18BP1, MITF, MKI67, MKLN1, MKNK1, MMP14, MMRN1, MND1, MOGS, MORC2, MOSPD2, MOV10, MPC2, MPHOSPH8, MPHOSPH9, MPP1, MPV17, MRAS, MS4A7, MSH2, MSH6, MSL3, MSR1, MTAP, MTDH, MTFP1, MTFR2, MTMR12, MTX1, MUL1, MXD3, MYBL2, MYDGF, MYO1E, MYO5A, MYO5C, MZT1, NAA20, NAA40, NAA50, NAAA, NABP1, NAGK, NAGLU, NAGPA, NAIP, NASP, NAXD, NBN, NCAPD2, NCAPD3, NCAPG, NCAPG2, NCAPH, NCAPH2, NCEH1, NCF1, NCK1, NCKAP1L, NCOA1, NCOA4, NCSTN, NDC80, NDE1, NDFIP1, NDST1, NDUFA10, NDUFA11, NDUFA2, NDUFB6, NDUFB9, NDUFS1, NDUFS6, NDUFS7, NDUFV1, NDUFV3, NECTIN2, NEK6, NELFE, NEU1, NFATC2IP, NFE2L2, NFX1, NHERF1, NKAPD1, NKG7, NNT, NOL8, NOP10, NOP56, NPC1, NPC2, NPL, NPRL2, NPTN, NR1H3, NRM, NRTN, NSD2, NSL1, NSMCE2, NTPCR, NUCKS1, NUCLEOLIN, NUDC, NUDCD3, NUDT1, NUDT9, NUF2, NUP133, NUP37, NUP42, NUP43, NUP50, NUP62, NUP85, NUP88, NUSAP1, NUTF2, OAZ2, OCIAD1, OCIAD2, OGDH, OGG1, ORAI1, OSBPL11, OSBPL1A, OSTM1, OXA1L, P2RX4, P4HA1, P4HB, PA2G4, PABPC4, PAG1, PAICS, PALB2, PAOX, PARL, PARP1, PARPBP, PARVB, PARVG, PATL1, PAXBP1, PBK, PBX4, PCBD1, PCGF3, PCLAF, PCM1, PCNA, PCNT, PCSK7, PCYOX1, PDAP1, PDCL, PDGFB, PDIA3, PDIA4, PDIA5, PDIA6, PDS5A, PDXK, PDZD11, PEA15, PEPD, PFDN1, PFDN6, PGAP6, PGM2, PGM3, PGS1, PHACTR4, PHB1, PHB2, PHC2, PHF3, PHLDA1, PHTF2, PI4KA, PIAS2, PIGK, PIGQ, PIK3AP1, PIK3CD, PIK3R6, PIR, PITHD1, PKIB, PKMYT1, PKN1, PLA2G15, PLA2G5, PLA2R1, PLAGL1, PLAU, PLAUR, PLBD2, PLD1, PLD3, PLEKHF2, PLEKHM2, PLEKHO2, PLGRKT, PLIN2, PLK1, PLK4, PLOD1, PLOD3, PLTP, PLXNA2, PLXNB2, PLXNC1, PMEPA1, PMPCA, PMS2, PNN, PNPO, POC1B, PODNL1, POFUT2, POLA1, POLA2, POLD1, POLD3, POLDIP2, POLE3, POLH, POLQ, POLR1G, POLR2C, POLR2E, POMP, PPARD, PPIC, PPID, PPIG, PPIP5K2, PPM1G, PPP1CA, PPP1CC, PPP1R14B, PPP2R5C, PPP2R5D, PPP5C, PPP6R3, PPT1, PRADC1, PRC1, PRCP, PRDX1, PRDX4, PRIM2, PRKACB, PRKAR1A, PRKAR2B, PRKCSH, PRKDC, PRMT1, PROCA1, PROS1, PRP4K, PRPF3, PRPF38B, PRPF8, PRPS1, PRPS2, PRR11, PRRC2A, PRXL2C, PSAP, PSEN1, PSMA5, PSMC3, PSMC3IP, PSME3IP1, PSMG1, PSPC1, PTAFR, PTBP1, PTCD3, PTCH1, PTGES3, PTGR1, PTMA, PTOV1, PTPN1, PTPN11, PTPN23, PTPN6, PTPRCAP, PTPRJ, PTTG1, PTTG1IP, PUS1, PXDC1, PYCARD, PYROXD2, QKI, QSOX2, RAB11FIP5, RAB12, RAB13, RAB14, RAB1A, RAB20, RAB35, RAB5C, RAB7A, RACGAP1, RAD18, RAD21, RAD23A, RAD23B, RAD50, RAD51, RAD51AP1, RAD54L, RALBP1, RALGDS, RAN, RANBP2, RANGAP1, RAP1A, RAP1B, RARRES1, RARRES2, RASA3, RASAL2, RASSF1, RASSF4, RBBP7, RBL1, RBM14, RBM15, RBM19, RBM25, RBM34, RBM47, RCC1, RCN1, RECQL, REEP4, REEP5, RELL1, RENBP, REPS1, RESF1, RETREG2, REXO2, REXO5, RFC1, RFC2, RFC3, RFC4, RFC5, RFXANK, RGL1, RGL2, RGP1, RHBDF2, RHNO1, RHOA, RHOQ, RHOT1, RIF1, RIGI, RING1, RIOK1, RIPK1, RIPK3, RIPOR1, RIT1, RLIM, RMI1, RMI2, RMND1, RNASEH2A, RNASEH2B, RNASEH2C, RNASET2, RNF121, RNF128, RNF130, RNF135, RNF145, RNF149, RNF168, RNF4, RNF5, RNFT1, RNGTT, RNH1, ROCK2, RPA2, RPA3, RPN1, RPN2, RPP14, RPUSD3, RRBP1, RREB1, RRM1, RRM2, RSRC1, RSRP1, RTN4, RUBCNL, RUFY3, RWDD4, RYK, SACM1L, SAE1, SAMD4A, SAMD8, SAMTOR, SAR1A, SARAF, SASH1, SASS6, SAT1, SBF2, SCAMP1, SCAMP2, SCAMP4, SCAMP5, SCAP, SCARB1, SCIN, SCPEP1, SCYL2, SDC3, SDC4, SDCBP, SDF2L1, SDF4, SDHA, SDHB, SDHD, SDK1, SEC11A, SEC14L1, SEC23IP, SEC31A, SEC61A1, SEC63, SELENOP, SELENOS, SEMA4A, SEPHS1, SERINC1, SETD2, SF3B3, SFMBT1, SFT2D1, SFXN4, SGK1, SGK3, SGO1, SGO2, SGPL1, SGSH, SH3BP4, SHCBP1, SHMT2, SIPA1, SIRPA, SIVA1, SKA1, SKA3, SKAP2, SLAMF6, SLBP, SLC12A7, SLC15A3, SLC1A3, SLC25A13, SLC25A3, SLC25A39, SLC26A2, SLC29A1, SLC29A3, SLC2A1, SLC2A8, SLC30A5, SLC31A1, SLC31A2, SLC33A1, SLC35F6, SLC37A3, SLC38A2, SLC38A6, SLC38A7, SLC39A1, SLC39A10, SLC39A11, SLC39A3, SLC39A7, SLC39A9, SLC3A2, SLC43A1, SLC43A2, SLC46A1, SLC49A4, SLC4A2, SLC52A2, SLC61A1, SLC66A1, SLC66A2, SLC71A2, SLC7A7, SLC8A1, SLC9A9, SLCO2B1, SLF1, SLF2, SMAD4, SMAD5, SMAP2, SMARCA1, SMARCC2, SMC1A, SMC2, SMC3, SMC4, SMC5, SMC6, SMOC1, SMPD4, SMPDL3A, SMS, SNCA, SND1, SNRPA1, SNRPB, SNX14, SNX17, SNX19, SNX2, SNX24, SNX29, SNX5, SNX6, SNX8, SNX9, SORL1, SPAG5, SPAG9, SPART, SPATS2L, SPC24, SPC25, SPCS2, SPCS3, SPDL1, SPG7, SPIC, SPNS1, SPPL2A, SPRTN, SRBD1, SREBF1, SRGAP1, SRRM1, SRRM2, SRRT, SRSF1, SRSF2, SRSF7, SS18, SSNA1, SSRP1, ST3GAL5, ST6GAL1, STARD3NL, STARD7, STIL, STIMATE, STING1, STIP1, STK26, STMN1, STOM, STRAP, STRN3, STT3A, STX2, STX7, SUCNR1, SUGP1, SUMF1, SUN2, SUPT20H, SUPT5H, SURF4, SUSD6, SUZ12, SYNCRIP, SYNE2, SYS1, TACC3, TADA1, TAF1D, TAF2, TAF6, TAOK1, TAOK2, TAP1, TAX1BP1, TAX1BP3, TBC1D12, TBC1D13, TBC1D20, TBC1D8B, TBC1D9B, TBXAS1, TCEA1, TCF19, TCF3, TCF4, TCF7L2, TCN2, TERF1, TESK1, TESK2, TEX10, TEX12, TEX2, TEX261, TEX264, TFEC, TFG, TGFB1, TGFBI, TGFBR2, TGFBRAP1, THOC5, TIMD4, TIMELESS, TIMM10, TIMM44, TIMM8B, TLN1, TLR7, TM6SF1, TM7SF3, TM9SF2, TMBIM1, TMC8, TMCO1, TMCO6, TMED10, TMED2, TMED4, TMED5, TMED7, TMED9, TMEM106C, TMEM126A, TMEM134, TMEM144, TMEM14C, TMEM158, TMEM160, TMEM163, TMEM165, TMEM168, TMEM175, TMEM185B, TMEM208, TMEM214, TMEM258, TMEM259, TMEM268, TMEM33, TMEM35B, TMEM37, TMEM41A, TMEM43, TMEM51, TMEM63A, TMEM68, TMEM86A, TMEM9B, TMIGD3, TMPO, TMTC4, TMX1, TMX2, TNFAIP3, TNFRSF10D, TNFRSF13C, TNFRSF21, TNFSF12, TNPO3, TNRC6A, TNS1, TOMM40, TONSL, TOP2A, TOPBP1, TOR1A, TOR1AIP1, TOR1AIP2, TOR1B, TOR3A, TPD52L2, TPI1, TPP1, TPX2, TRADD, TRAF3, TRAM1, TRIM25, TRIM28, TRIM37, TRIP13, TRIT1, TRMT13, TRNAU1AP, TROAP, TRPM7, TRPS1, TSPAN13, TSPAN4, TSPAN7, TSPAN9, TSPEAR, TTC9C, TTF2, TTK, TTYH3, TUBA1B, TUBA1C, TUBB4B, TUBGCP2, TUBGCP5, TWSG1, TXNRD1, TYMS, U2AF2, U2SURP, UAP1L1, UBA2, UBAC1, UBALD2, UBAP2, UBE2C, UBE2E1, UBE2L3, UBE2S, UBE2Z, UBLCP1, UBR7, UGDH, UHRF1, ULK1, ULK2, UMPS, UNC50, UNC93B1, UNK, UQCR11, UQCRC2, UQCRQ, URB1, USF2, USO1, USP1, USP10, USP11, USP24, USP36, USP37, USP48, USP5, USP8, UTP3, UTP4, UTP6, VAC14, VAPB, VASH1, VAV1, VAV3, VCAM1, VEGFB, VKORC1, VMA22, VPS13C, VPS26A, VPS33A, VPS35, VPS39, VRK1, WASF2, WASHC4, WASHC5, WBP11, WBP2, WDHD1, WDR24, WDR46, WDR76, WDR81, WDR91, WEE1, WRNIP1, WSB2, WWP1, XRCC1, XYLT2, YARS1, YIF1B, YTHDF3, YWHAQ, ZBP1, ZBTB35, ZBTB43, ZBTB47, ZCWPW1, ZDHHC20, ZDHHC3, ZDHHC6, ZEB2, ZFAND2A, ZFP36L2, ZFX, ZFYVE16, ZFYVE21, ZGRF1, ZKSCAN5, ZMIZ2, ZMPSTE24, ZMYM6, ZMYND11, ZNF106, ZNF292, ZNF710, ZNRF2, ZRANB1, ZSWIM8, ZWILCH, ZWINT

Column: DataSheet_2.xlsx-c22-gene
Caption: as determined by Seurat’s FindAllMarkers, across all clusters. Complete gene lists are given in **Supplementary File 2**  Click here for additional data file
Genes (302): ACTN4, ADAM10, ADD3, ADGRE5, AFDN, AFF3, AK2, AKAP13, AKNA, AMN1, ANAPC2, AOPEP, ARAP2, ARGLU1, ARHGDIB, ARHGEF1, ARHGEF3, ARL6IP1, ARL6IP5, ARPC5L, ATG12, ATP6V1F, ATRX, B4GALT1, BATF, BTG1, CAB39L, CALCOCO1, CAPN10, CARHSP1, CBLB, CBX7, CCL3, CCL4, CCL5, CCND2, CCND3, CCR9, CD2, CD244, CD247, CD27, CD37, CD3D, CD3E, CD3G, CD4, CD5, CD52, CD6, CD69, CD7, CD8A, CD8B, CD96, CD99, CDC25B, CDCA7, CEBPZ, CITED2, CLIC1, CNBP, CORO1A, COX17, COX4I1, COXFA4, CREB3L1, CRLS1, CRTAM, CRYBB1, CRYBG2, CSF1, CTSW, CXCR3, CXCR6, DDX5, DGKA, DNAJB2, DNAJC7, DTX1, DTX3, EEF1A1, EEF1D, EIF3L, EMB, ENPP4, EOMES, EPAS1, EPB41, ETS1, EVL, EZR, F2R, FABP3, FAIM2, FAU, FBXO21, FGD3, FKBP11, FLT3LG, FYB1, FYN, GATA3, GBGT1, GFI1, GGA2, GIMAP4, GIMAP5, GIMAP7, GIMAP8, GMFG, GNLY, GPR171, GPR174, GPR18, GYPC, GZMA, GZMM, HCST, HDAC7, HNRNPH1, HOPX, HSPA1A, ICOS, IER2, IKZF2, IKZF3, IL27RA, IL2RA, IL2RB, IL2RG, IL7R, INPP1, INTS9, IRAK4, ITGAL, ITK, IVNS1ABP, JADE2, JAK3, JUND, KAT6B, KLC2, KLF13, KLRC1, KLRK1, LAG3, LAT, LBH, LBR, LCK, LCP1, LCP2, LIMD2, LNPEP, LPAR6, LTB, LY6E, MAP1LC3B, MARK2, MDM4, MFNG, MLLT6, MT-CO1, MT-CO3, MT-ND1, MT-ND5, MT1E, MT2A, MYL12A, MYLIP, N4BP2L2, NCALD, NEDD9, NHERF1, NKG7, NPAS2, NUCB2, NUCKS1, NUCLEOLIN, NUDT17, PFDN5, PIK3R1, PIM2, PITPNB, PPIB, PPP1R16B, PRF1, PRKCH, PRKCQ, PRKD2, PSENEN, PSIP1, PSMA2, PSMG4, PTPN18, PTPN7, PTPRC, PTPRCAP, PVRIG, RAB37, RAC2, RAP1A, RASA2, RASAL3, RBL1, RBL2, RCAN3, RCN3, RETREG1, RGCC, RILPL2, RINL, RIPOR2, RNF125, RUNX3, S100A10, S100A13, SAMHD1, SATB1, SCML4, SCYL2, SEMA4D, SEPTIN1, SEPTIN11, SEPTIN7, SERPINE2, SF3B2, SH2D1A, SH2D2A, SIGIRR, SIT1, SKAP1, SLA2, SLAMF6, SLAMF7, SLC37A3, SLC4A7, SLC7A6, SLFN11, SMCHD1, SOD1, SPN, SPRY2, SPTAN1, SSBP3, SSH2, STAT4, STIM1, STK17A, STK17B, STK26, STK38, STXBP5, SUN2, SYTL2, TBC1D10C, TBX21, TCF7, TCOF1, TESC, THEMIS, TIFA, TIPE2, TLE5, TMA7, TMC6, TMC8, TMED5, TMEM204, TMEM219, TNFSF10, TNFSF14, TOP2B, TOX, TPM3, TPT1, TRAF3IP3, TRAT1, TRPM2, TSC22D3, TSPAN5, TSPYL4, TUBA4A, TXK, UBA52, UBB, UBD, UQCRH, UTRN, WRNIP1, WTAP, WWP1, XCL1, YPEL3, ZAP70, ZBTB38, ZBTB4, ZBTB6, ZFP36L2, ZNF507, ZNF827
